Source: Rummagene, which extracts columns of genes from supplementary tables. Genes are given as human symbols even where the study used another organism, and not in the table's order.

Genes (11): CD276, GRM3, PLCG2, GNAS, RB1, LRP1B, IL7R, MAP2K1, ZNF217, SPTA1, TET1
Column: fmed-11-1436774.nxml-Table_1-Gene

Paper: PMC11418105
